Paper: PMC7235330
Source: Rummagene, which extracts columns of genes from supplementary tables. Genes are given as human symbols even where the study used another organism, and not in the table's order.

Column: fpsyt-11-00393.nxml--Gene_symbol
Caption: (38). Specific annotations for HIF-related genes in the schizophrenia GWAS dataset yielded n=33 genes (**Table 2**)  Annotation of schizophrenia genes derived from genome-wide association study (GWAS) for a role of hypoxia-inducible factors (HIFs)ALDOAALPK3BNIP3LBTG1CDK2AP1CPEB1CPT1CCREB3L1CUL3EP300ESRP2FGFR1FURINGPR135HSPA9KAT5KDM4AKMT5ALRP1LSM1MAD1L1NEK1NMBOGFOD2OTUD7BPGM3PPP2R2APRMT1RALGAPA2RPTORSF3B1TCF4ZEB2
Genes (33): ALDOA, ALPK3, BNIP3L, BTG1, CDK2AP1, CPEB1, CPT1C, CREB3L1, CUL3, EP300, ESRP2, FGFR1, FURIN, GPR135, HSPA9, KAT5, KDM4A, KMT5A, LRP1, LSM1, MAD1L1, NEK1, NMB, OGFOD2, OTUD7B, PGM3, PPP2R2A, PRMT1, RALGAPA2, RPTOR, SF3B1, TCF4, ZEB2
